Paper: PMC6852887
Gene lists read by software from the paper's tables and supplementary files (Rummagene). Names were converted to human gene symbols, whatever the organism studied; row order is not kept.

Column: v1.xml-Table_1-Gene_Name
Genes (7): PAK1IP1, NOL11, DDX11, DDX21, WDR43, POLR1A, ESF1
